Paper: PMC5557760
Source: Rummagene, which extracts columns of genes from supplementary tables. Genes are given as human symbols even where the study used another organism, and not in the table's order.

Column: 41467_2017_279_MOESM3_ESM.xls-Sheet1-Unnamed_5
Caption: then focused our attention on the protein-coding associated regions potentially bound by PtpA. Among **2**  Supplementary Data 2
Genes (273): RPL10L CRTAM RPL31 CACNB3 HNRNPA0 ZCCHC14 RTBDN MRPS16 GADD45A CLTC APPBP2 KCNAB3 CUL1 SEC14L3 RNF130 IQSEC3 PSMB4 SYNJ2 AKAP9 SIRPA NFKBIE DDX17 NBAS ATP6V1E1 SP6 HNRNPAB ARMCX5 CST3 TNFRSF8 ADGRB2 ERG28 TINAGL1 POM121 PCNA MEF2D NOP10 CELSR3 DBI RPL30 FDXACB1 PPP1R8 ILKAP KCNK1 ZNF576 PPA1 GLRA1 PIP5K1A CSNK1E ADK TLK1 TMEM165 RAB11A TMED9 NAV1 AMN TMEM205 ASB2 PABIR3 GSTA4 RPLP0 PTCH2 MSTO1 PLXNB2 SNTG2 RPL11 KRT36 TNPO1 DTNA BAGE S100A3 SYT11 SPOP MEN1 OSBPL1A LPAR6 VWC2L CD300LB HOXB4 OIT3 PUS3 PARP2 INS HTR5A RNF126 ST3GAL1 IPO4 PUM1 XKR7 XRN2 MKI67 H3-4 KCND1 SLC23A2 LAMB2 ADARB1 GPRASP2 COX6B1 ZDHHC12 KPNB1 CPE SMG5 SEMA3G EEF2 B3GALT4 PGK1 DDX6 THSD7A CPLX2 DEFA1 INSM2 L1CAM OLFM1 ZNF343 IRF2BPL KATNA1 SLC11A2 RPLP1 OR7G2 PCBP1 ZNF419 PTMS SPINK2 FRMPD2 MIF CDCA7 FLAD1 YTHDF2 ZDHHC22 SPRING1 EIF5AL1 SCNN1G ARHGEF2 DDX41 EPHA10 RAB37 MAGOH RPL37 NUP85 UBC PCSK7 RAB3GAP2 ICOS LTV1 ZFP28 MRPL1 NHLH1 DEFA1B PDXDC1 ACSL1 GLUL TESK1 CORO2A NTMT1 PRF1 ZSCAN31 PELP1 RMND5A NICN1 YWHAE SLC43A3 IRF2BP2 SSTR3 FAM24A TNFRSF21 MKRN1 GLDC MOCOS BEX1 BARHL1 HIP1R C3 LENG8 WDR45B SST GUCY1A2 SH3BGRL3 RABGGTB NPAS4 ZNF287 LY75 GRAMD2A H2AX RBM45 UBB SHTN1 TRPM6 RPS17 USP17L10 MGST3 HPCA PRCC MTDH TUBA1B NAGA KCNRG TMSB10 TIMM29 GAS1 ZNF799 RPL28 CCDC42 NNAT NAA20 ARHGDIA SLC35B2 MICB HNRNPU GOLIM4 CTR9 EIF4A3 CALM2 HMGN1 MAPK8IP2 IER5 RPS6 SLURP1 SCRT1 TPPP2 ISG20 ZNF556 EMSY TXNDC5 DEFA3 WDR74 BZW1 CLDN2 IFNGR1 CWF19L2 SHISAL2A MRPS10 RPS29 MAP4K2 PELI1 PNPLA6 TTC9B TSHZ2 DIPK1B KLHL9 CHGB MTBP RNF187 GLUD2 KRIT1 MAGEA2 LCE2C FAM174B CYSRT1 PEX26 CDC123 MRPS5 DDX39A XPNPEP1 INO80D PSG7 RHOU TLR7 CCDC28B MZB1 GNAS GATAD2B H2AZ1 CFAP43 ZKSCAN4 ZNF396 CLEC17A GPR37L1 REPIN1 BCAS1 SLC25A3 SNU13 MAP2K4 DOC2A YBX1

Column: 41467_2017_279_MOESM2_ESM.xls-Sheet1-Unnamed_5
Caption: was conducted in U937 cells. By comparing with the “Input DNA”, a total of 335**1**  Supplementary Data 1
Genes (1877): KBTBD3 TTC23L MEN1 RASA4B LACTBL1 RPAP3 F2RL1 PLD5 TESPA1 RADX ANTXRL OR52B4 ANKRD33 ETV4 STX2 UBL3 MUC2 SSH1 MAP7D3 ZNF875 TEX13B SLURP1 QTMAN WDR55 PCSK1N GNMT SLC43A3 CYB561D2 LIN28A PARP9 PCSK2 SELL SLITRK2 FLAD1 NCOA6 IQSEC3 DEFB115 ZSCAN21 PPP1R9A PMF1-BGLAP COL26A1 ZNF146 DCAF12L1 FCER1G PTGDR LONRF3 H1-7 EHF VAPA L1CAM GSTP1 ALDH1A3 GXYLT2 FUNDC1 ISG20 TNFRSF17 OLFM1 ADAMTSL3 QKI FUZ SMIM23 IRF4 SRP19 UBIAD1 ADRB3 LARS2 SPRY2 ATP6V0A4 PELP1 ATP4A NRDE2 MIF ESRRG ALOX5AP SASH1 GPR101 DNM3 CHRM5 PIP5K1A HMGN2 CHST2 TFCP2L1 DROSHA RNF126 FRMD6 MX1 STX11 NOBOX LYST UNC5A CS VWC2L ZBTB20 HTR6 SIRAL1 AR SLITRK6 KIFC3 TPH1 MFSD2A CDK16 GPR3 GNG12 ADAM29 ZNF92 LRP1 DNAJC21 NCKAP5 MSI1 DISC1 CPLX2 RPL22 DNAAF6 PCTP GLRA1 NRSN2 RPLP0 UBAP1 CARTPT ILF3 CDH5 CBFA2T3 NAT10 ACSL4 SPRY3 ESYT2 CALB1 MAGEA2 PSMB4 EPAS1 FKBP5 LTV1 B3GALT4 ERG PACRG PDCD11 GLUD2 LRRC8D SULF2 ABCD4 ADAMTS2 SIM2 NICN1 TMPRSS13 PLEKHG6 SERINC2 HHIPL2 PRLH KAT6A PSG7 DLGAP4 TFDP2 YIPF6 ENGASE NOCT ANO2 KLF9 TRMU TIGD7 CCDC81 MAP3K15 NCAPG2 ANXA10 SSTR3 PQBP1 ICOS FBXO28 MUC6 XPO1 CCNB1 SSTR5 DCHS1 STMN2 RAB3C ZNF594 MCFD2 PRMT6 LRRN4 FRMPD4 REV1 PLAAT3 MB DOCK1 PCSK6 ZBTB40 PGLYRP4 SLC39A8 SPICE1 BNIP5 RIMS2 KCTD15 DESI2 RGS17 RPS6 ADAMTS5 GPS2 RPL31 GRIA3 CSNK1G2 KLHDC7A YTHDF2 PTCHD1 TESK1 PTPN1 OVOL2 HS3ST4 SMLR1 GLI3 EN1 C1orf87 ALK INSM1 DIPK2B ATP6V1E1 NAA20 ZG16B GNAQ OR1F1 OR13H1 FAM24A PLXNA4 KLHL1 THOC2 RBM24 GOLGA1 MATN4 ARL4A CHST11 LRRTM3 MTR C2CD4C OR7G2 TMEM123 SV2B WASHC4 NPTX2 SLC35F3 SLC35H1 EPB41L2 LYPD6 SHANK2 GLP1R ARF1 INCENP NRK OR10V1 EPX NFKBIE INSL6 SH3RF1 IGFBP7 SLC35F1 SPDYE1 PAH MUTYH PPP2R5A KSR2 MAP3K5 TLK1 BANP ACCSL CTXN3 EGLN3 SPEN ADH6 LINGO2 CELF4 GUCY2F RFX8 FBN1 OLFM2 NSD1 CSTF2 ZRANB1 NCOA3 DYRK1A BPIFB1 ADGRL1 VWA3A KLHL9 DENND2A GSDMC KITLG ZNF521 KRTAP5-7 MUC4 RAB11FIP2 C19orf81 LRRC27 CRYAA WFDC6 MICU1 ARHGEF5 ZNF486 ST8SIA2 MTMR1 SLPI ZFYVE28 PRDM14 CHD5 CPM FMR1NB AACS RBM26 AGPAT4 SIRPA SEMA3G CCDC180 LGALS9 ABCC1 ALDH4A1 SNX2 HNRNPU CALN1 LAMB2 SPDYE8 XPNPEP1 FAM110C TJP2 STAB2 EIF4A3 THRAP3 PFAS MDN1 IFNGR1 PELI1 ZNF343 ZNF74 SPAG9 ZCCHC2 DSG1 CACNA1B RYBP PAFAH1B1 BMP7 SHOX KCNH7 MMEL1 WDR5 MACF1 EXO1 NEURL1B TLE3 LRRCC1 TAB2 DDX3X BECN2 OR52K2 NXPE1 DLGAP3 SPTBN1 HNF1A ATXN7L1 C5orf47 KANK2 BCL9L ZKSCAN4 EEF1A2 KCNK9 PROM2 ZNF619 NAP1L2 NBPF20 CLEC17A ZMYND8 NUDCD3 PPP1R15A SMYD2 SIPA1L2 LIF AK5 M1AP KREMEN1 GALNT5 ZNF285 TMEM242 CTAGE1 JMY SLC22A2 SLITRK1 PDGFRA NDST4 CNTNAP5 OR4A47 DYNC1LI1 PPIAL4F MAML3 URI1 NDUFB9 EGFLAM FGD2 RAB37 HDGFL3 UACA CLSTN2 NPFFR2 RRM1 ESCO1 FRMPD2 ALKBH1 SPIN1 ITPR2 UBASH3A KLHL11 ZNF814 MSL2 TRIM73 FGF13 RAB3GAP2 CXXC4 POM121 GMDS CSGALNACT1 NPHP3 ATXN2 ATP1A3 TUBB LANCL2 PEBP1 PLEKHG3 ZNF576 UBE2E3 SLC25A48 NHLH1 PDIA4 MYZAP DISP3 LRP1B VWF MGST3 APP C6orf118 MORC3 SLC6A19 ACSL1 NOTCH2 SLC22A16 RYK MPC1 CCDC3 DDX41 MDC1 PARP2 ASS1 PGK1 CAVIN3 PPP1R8 OPRM1 DNAJC3 ELFN1 COL11A1 RNFT2 CTTNBP2NL ANKRD28 SIN3A GPC5 ABT1 PRIMA1 HMCN1 VAT1L BTBD9 AAMDC SH3BGRL3 FAM135B C1orf115 STAB1 MSX2 SLC5A1 GPRIN3 GPR88 RAP2C ZDHHC22 NMBR MSTO1 TRIB1 ARHGAP27 EPB41 IRF2BP2 AFF4 ULK4 SRRM3 CSNK1E GAB1 FOXN2 CYRIA IGFBPL1 RRAGB ID2 TNFSF18 FHIT NTF3 ITM2A CH25H TUG1 RBPJ TIMM8A CYP2A6 SOX3 GORASP2 DRD1 SLC25A53 RAN MED7 CACNB3 ZFP2 LDAF1 ILDR2 ADAMTS18 SST ZBTB10 WDR74 KCNRG EVI5 AURKAIP1 PARVG CELF3 DAP PRKCZ PTEN ACER2 C10orf90 TIFAB ADGRB2 DEFA1B CFL1 ARHGAP21 POLR3H G3BP1 BEX1 STK40 NPNT APOH CACNA1I HIPK4 WFDC3 SMOC2 TBC1D4 PFDN1 TNPO1 GTF3C5 NUDT7 SEC23B EXOC8 ADGRL2 SYT11 PDE3A KCNJ6 RAB11A PLXNA2 TLE4 SLC6A3 LHPP PARD3 DNAJC14 RPS17 HLCS ILKAP SFMBT2 SELPLG USP6 RNF187 BAZ2A DEFA1 PPP4R2 NABP1 MAN1A2 ZSCAN20 PNPLA6 CHSY1 MAGEA4 ZSCAN31 SETMAR RABEP2 PRKCB UNC45B SEC24D ELOVL6 OAZ1 EAPP GCC1 SGCD EOMES KLF12 PASD1 TSPYL4 TAGAP RAD54L2 THBS2 HNRNPAB IFT140 MATCAP2 RNF19B LOXHD1 NHLH2 PLAC8 DMRTA2 PSEN2 CPT1C GAPDH KCNF1 DMRTB1 DYSF CADM3 LRBA FAM133A LDLRAD3 INSIG1 ASXL3 GPC3 UTRN KCNJ2 RABGGTB SLC22A15 LEFTY2 SLC8A3 DAB1 FUT8 HECW2 BOD1 PIN4 SCGN SNX33 TINAGL1 LDB1 STH HTR2C DDX25 ZNF229 BCORL1 SCG2 PRKAR1A MMP24OS KRTAP21-2 XKR7 SPINT3 DDX5 PLSCR4 PFN3 NEURL4 FCGR2A ZBTB42 VEGFC LPAR6 PSAT1 RPP14 APPBP2 GTPBP2 TRPM4 RNASE10 TMEM164 LSM14B MRPS10 MMAA AMD1 GRAMD4 BMAL1 ITGA4 SLC22A12 SCAF8 NIPAL4 CCDC182 INSM2 PDXDC1 CREG1 ZNF786 TCOF1 ACLY PDK3 LHX8 FBXO47 CDH18 ZBTB18 ST3GAL1 LRIG1 CHD7 WIPF1 COBL USP17L25 CKB MEF2A RFWD3 MEX3B HSP90AB1 HPDL MRPS25 HDDC2 MED29 KATNA1 OR4E2 PPP2R2C BCOR SEC22B ABI3BP WWP1 MAPK8IP2 ACTRT2 IRX6 GOLPH3 NEGR1 FRRS1 MRPS16 ITGAM SPRING1 MCC JPH2 SLC38A7 RPL11 CHD6 TMPRSS2 DAAM1 GALNT10 RNF130 TPPP2 SPTSSA SMARCA2 SCARB1 CTTNBP2 TBC1D21 CCDC33 PCDH9 SLC1A2 GRIK3 SDK1 SCGB1A1 HSPA8 RAB42 RPL28 SMURF2 PIK3R5 PELI2 WNT10A RREB1 PABIR3 ANXA4 KIAA1328 ZDHHC12 ZNF621 MRPL32 IPO4 TMED9 NME1 ASB3 MICB GNAS GSG1L EIF4G2 MTFR2 MTHFD1L MCM6 CCDC170 OTOF PPP1R12A AKAP12 LGALS12 XYLT1 DPYSL3 RBM5 KIAA1210 ARHGEF16 ARHGEF3 YWHAH EDN2 IGFN1 FMO4 SDS PHF3 PKN2 FSCN3 CDK14 ERG28 SMARCC2 RNF103-CHMP3 CHMP6 FBXL13 TRPC7 SPTB P2RY1 RGMA GSTA4 TGFBR2 SIGLEC16 LAMC3 EFNA3 KCND1 HIVEP1 GFRA1 RGS7 PDRG1 CNTN2 PRDM7 TMPRSS11E PCSK7 TGIF2LX ELFN2 OR9Q2 WDR45B NTMT1 NOP10 PLCXD1 RITA1 DEPDC1 CDC42BPA C14orf93 GPR37L1 STEAP1B SULF1 KIAA0040 LHX6 PBX3 ZC4H2 OSBP2 ELF3 NRXN1 CASQ2 KLHL13 VWA3B NECTIN1 MMD MAP1LC3B2 LRRC7 CFP NCALD KLHL32 SLC36A3 ANKHD1 RPL35A RASGRP3 PUS3 VTA1 KRT38 TBX18 ACTB C10orf105 DHX9 SPATA31A6 GLB1L RNF213 ASB7 SERBP1 GPRASP3 TRIM4 MYO7A TMEM178B FSCN1 TUBA4B NR0B2 USP1 SHLD2 MRPS30 CEP170 XRN2 POU3F1 RALGPS2 CAMK1 AMN SEC14L3 PTCH2 DNAAF9 BMPER MMADHC ZNF423 POLR2J3 VPS41 HIF3A AGTR2 KCTD3 RYR2 NRGN ZNF469 OLFML3 TMEM267 KRIT1 TPK1 MAST4 CHRM3 H2AX ZNF419 FBLL1 CATSPERE ADARB1 FAM174B CABLES2 CAMK1G CA8 FAM120C USP17L10 NPS MICAL3 DPF1 KLHL4 SKAP2 TMTC1 GMEB1 ARHGAP22 COMMD9 LRPPRC ATRX ANKRD46 HIP1R BUD13 ISOC1 CTH RAPGEF1 RAB4A SLCO3A1 ERCC4 SNX16 USP25 PARD6G RHOU C16orf78 REC114 UTP23 NPIPA8 ADGRE1 PCNP IQCF6 RPL14 PTGR1 SNTG2 SNU13 MRPS5 COL15A1 TNFRSF8 TBC1D10A DDX43 PLBD2 SPRY4 CLNK MTM1 CETP DIP2C GLDC SH2D1A TMC3 OSBPL11 RERE CCL17 ZCCHC14 MYLIP SP3 AFAP1 SS18 EMCN ZIC3 ACAN DBI ATXN1 IRF2BPL SVIP VCX2 RCOR1 PRCC DOC2A SLC25A24 NPY1R TBX5 HAX1 DIRAS3 NT5M RYR1 PLS3 PHTF1 GAD2 MBL2 NR2E3 S100A3 KIAA1549L SLC6A11 KRT36 ANXA8 ZFX PGBD2 SYNDIG1 DENND1A CDK18 GPR35 AKNA C3 BMP4 CEP295 CDC14C KRTAP19-8 RNF115 RTL4 LY75 MRTFA PIK3CG FCGR3B CACHD1 PDE10A RHEB POLN DPY19L2 TSHZ2 THAP5 TRIM24 TNFRSF21 SEC61A2 ADCY1 EPHB1 WWOX GATB ASB2 MARCKS ZNF513 RNF112 BZW1 SLC19A1 VTCN1 KIAA0232 SMAD7 RAPGEF2 HOXD11 MRPS18A MAP2 DSTN RMND5A OR2S2 PIGG NANS COL6A6 TSHZ3 ANKRD30A PEX26 ARHGEF6 KYNU SHISA3 ANTXR2 TBCA RBM45 LINGO1 SLC16A10 CNIH1 CCDC134 PGM1 MAMLD1 PMAIP1 GPRASP2 SEC24C CACNG3 GATA6 ZFP64 STUM COL13A1 SLC35B2 MGLL UTP14A FAM20B KATNB1 CPQ EML4 PLP1 HMGN1 DEPDC7 SMIM17 EXT1 RPS29 MOGAT2 FLRT1 BAGE3 FYN PSEN1 TCF7L2 TIPE1 NEMF RRP15 COPG1 CITED1 MYO1D MOCS1 BARHL1 PARP12 IGF1R INO80D ENTREP1 KIF14 LAPTM5 CLDN17 CHGB MRPL55 NKX1-1 DNASE2B EHD2 NR0B1 GATAD1 HPCA KANK4 CBLN1 DAPK1 MAD2L1 TNS1 AHCYL1 EMP1 CSRP3 ISY1 EDA2R SNTG1 ALS2CL KANSL2 MAPKAPK2 SLC28A3 UGT2B17 PGBD5 GPR85 LRRN2 SHTN1 TIMP2 GRAMD1B YBX1 KCNC4 MTBP CTR9 MKI67 HADHB ARPC5 CLSTN1 DDX39A TFDP3 NUP205 PPP1R3G HAO2 RPL19 ZFP28 TBCE SHISAL2A LHX2 IER5 CST3 VGLL1 TGFBR3 EIF5AL1 CD48 MYO18B GOT1L1 SLC5A3 SMIM30 FRG2B MTDH ZNF716 EMC2 TTC9B FBXW11 FURIN SYNGAP1 TBC1D2 NRIP1 DHX36 KLHL25 ATP2B3 BCAS1 SERTAD4 UBC SH3BGR SPOP ZBTB7C PHACTR3 METTL2B RTBDN LIMK1 NKAP SNX9 RRAS CD22 GULP1 DNMT1 PDCD6IP DNAJC8 LCE2C BARX1 CPEB4 PRR9 ATP6AP2 SLC44A5 CFAP65 DDX6 TRANK1 SPESP1 DGKI VPS37C ANAPC7 FAM89A KLHL15 PTGIS NCOR2 PTPN3 GPSM1 UCP2 DYRK1B NBPF15 GOLIM4 CNTN3 AGK FOXJ2 ARHGAP42 ALPP MECOM RNF2 KCNE1 RBM44 ZNF799 DACH1 ARMH3 POLG PDC OGDHL ESM1 KCNAB3 RIOK3 VCX OTUD7B TUBA1C LSM4 MEPE BICD2 RPS6KA3 GATAD2B MZB1 CHAC2 TNNT2 FDXACB1 EMSY CPAP CSMD3 CCNE1 SPECC1 RAB6D MINAR1 IGSF21 KLF4 KLHL20 KIF7 ZBTB17 DOCK11 VMA21 INSC CALM2 ZNF217 GM2A TRIM32 SPINK2 HNRNPA0 ZBTB14 SPATS1 NUP85 MAP2K4 FNDC10 SLCO5A1 SIAH1 WDR1 GPR50 PGAP1 GPC6 SLC35F2 REPIN1 ZNF287 IFNAR2 SSX2B NR5A1 ETV3 SCNN1G CHMP3 RGS7BP PSKH2 ZNF396 KY FKBP6 DCAKD HFM1 ARHGEF2 GABBR2 CXCR4 SLC44A1 TRPC5OS COX20 CCDC85A RGPD1 ARHGAP33 SFTPD C8orf76 MCM5 GADD45A CEPT1 AGTPBP1 ANKRD30BL PSTPIP1 MICAL2 HOXA1 CFAP43 DIPK1B RBFOX2 FNDC9 SLC26A5 SYNGR1 RADIL PDE4C RAPH1 MYG1 SDCCAG8 MAGOH C1QL3 GRAMD2A DOP1B MKRN1 GTSF1L PXDN LRRC42 MRPS24 ZDHHC7 SYT6 ZNF595 SEMA4B TIMM22 CCDC196 RGS13 ARID1B COG2 ABHD5 SPATC1L TUBA1B KPNB1 SFSWAP TUBB8 GAS7 USP43 CWH43 ACTR3B TMEM18 PACSIN1 TFF3 EVA1A WNT16 ZMYM3 ZBED8L IL16 TSPAN5 PPP1R12B UBB SNAPC5 GAREM1 PARP1 RNF32 PPP1R12C ATG4C TMEM120B OSBPL1A DHX32 CD47 PATE4 CRISPLD1 CWF19L2 CLEC2L WTAP TMEM205 EPHX1 DSC3 SKOR2 GALNT2 VPS37B SKAP1 MAF INPP5A SMARCD3 MAPRE2 OR2J2 HDLBP PEX10 TPRG1 CDCA7 PSMD14 HSD11B1L BICD1 RBMS3 RFX2 PPP1CA CABCOCO1 C1QTNF7 SEC13 BCL2 FGG GJA10 SPANXN1 ABCF3 WDSUB1 ERGIC1 SLC25A19 LRFN2 RPL37 TMEM87B ERBIN PDE4DIP MRPL58 HS3ST2 TRIM3 KCNIP2 CAPN12 CPSF2 OSTF1 ADAP1 C17orf107 ABCB7 FGGY MAP4K2 CALCRL SMAD3 NOS1 CFAP47 SLC11A2 TBX19 TBC1D32 RP1 POGLUT1 PCNA HOMER2 SLC37A3 SCOC NKAIN2 OIT3 GRSF1 NEIL3 SPMIP3 ZNF24 RASSF10 RAPGEF4 BAG3 SRL SYNJ2 CCDC12 LRFN5 TOR1AIP2 XPA HSPB3 SDK2 GFPT1 SLC23A2 QRFPR RPL10L PKD2L1 NDUFC1 MYBPHL LEPROT DNAH14 MAMDC2 MED30 SPATA12 OCM F13A1 STC2 GALNTL6 RDH10 SFRP1 UGT2B4 TMEM156 HPSE SUGCT GAGE12J SMG5 NLRP1 LDB3 ARHGDIA WNT5B ZP4 CRTAM CHCHD3 TIAM1 TM2D3 PYDC1 RAB11FIP1 DACH2 TBL2 CLMN ANKH HTR5A NTM FYB2 RXFP1 TNP1 HOXB4 ZNF226 TIMM29 LTBP1 DCLK2 TMEM278 PLEKHG4B NOL4 RPTOR H3-4 MYADML2 MAGEB16 SLC6A7 POM121L12 CCDC42 PSMA4 SLC38A2 UBE2W NOG NDEL1 LRPAP1 CCDC185 MINDY3 COX6B1 EIF3M ZAR1L CCDC28B CELSR3 SEC31A FAM170A LCORL EMID1 KAZN GDF11 CLCA4 PLCG1 RAB38 NBAS ZNF14 LSMEM1 GMFB MOCOS COL8A1 VCP CLINT1 WDR47 INTU PHACTR4 SCRT2 UQCRFS1 SORCS1 ZNF596 FABP2 USP24 RPS15A CARD19 BCAS2 PUM1 OLIG2 MFGE8 VAV2 CD300LB TMEM191B PPP1R3A ZNF281 PI3 IFT81 OTUD1 PPA1 AKAP9 RPS14 LRRC43 PEX5L NR3C2 CXorf51A OPN4 VAMP3 MYOD1 MAP4K4 CDK6 CUL1 SCIMP RARB CARMIL2 ZNF648 MN1 DLG2 ZNF556 CLTC LARGE1 RNF146 PBOV1 ADAMTS17 KMT2C MMRN1 SORL1 MGAT5 GALNT17 ARFGAP3 SLC4A7 CCT8L2 UBE2L3 VWA5A ADCK2 INS CCDC127 SMARCA1 ZNF341 TINCR RAB32 SAMD4A GEMIN8 EP400 ZMAT4 CSNK1G3 DYNC2I2 UBE2G1 KCNA2 TLR7 LMBRD1 CWF19L1 MT1HL1 SMNDC1 PPP1R27 CIMAP1D CLDN2 DHX35 CELA3A NKAIN1 SUSD4 RPL30 PIK3IP1 NYAP2 CYSRT1 RPS6KA2 TUB KIR2DL3 NSUN4 VMA22 MID2 OR51G1 ELN RASGRF1 CARD14 PRIM2 CACNA2D3 NNAT HINT1 TMEM119 TAB3 FOXI2 OR9G4 OTULIN KLRG2 CHGA AHCY TRPM6 PAG1 RCOR3 SNX12 CTNNB1 PNPLA7 TIMP3 TMSB10 CNTNAP2 PKHD1 FRMD1 EFCAB3 ESX1 VAC14 HDAC7 PDZRN3 CCT7 SCRT1 KIF26A FRG2 TMEM117 PIAS1 SF3A1 GUCY1A2 SGO1 TTLL12 CELF5 YWHAE TNS3 PCBP1 UBE2NL NANOS1 TAOK3 CUL7 EEF2 ADGRG4 GDPD5 TASOR POLR1D PTPRU PSMB1 CREBL2 FTO DGKD DDAH1 ZNF143 TERF2IP CDH4 NAV1 FMN2 HS6ST2 RUNX1 FMR1 SHISA5 ADK KCNK1 RASSF5 TOGARAM2 DRICH1 DMD ATF7IP IQGAP2 C10orf67 TDP1 KCNJ18 H2AZ1 COL22A1 REPS1 SERGEF SYP USH2A PPP2R1A AK4 INSL5 PRF1 LTBP2 TXNRD1 ARID5B LENG8 IDS TMEM150C COL16A1 PNP LTF TUBA1A DDX17 ZNF23 RTN4 C4orf51 SCN11A ETS1 DDX18 HMOX2 MROH5 DNAJB6 SIMC1 PLCB4 PRR32 SCN10A GRIP1 NPEPL1 SP6 NAGA NCAPH SAR1B NACA2 KLHL35 GCNT1 ADAMTS13 DEFA3 ENOPH1 ARMCX5 LYZ ATAD2B ATP2B2 ADORA2B MAN1A1 CABLES1 CDC123 MEF2D NPAS4 ARL4C CLIC4 RASSF6 SCGB2B2 KLF5 CALM1 ERF BAGE ARSB PTGFRN CLIC5 THSD7A SRSF6 ASCL1 RPEL1 ABCA13 KLHL14 ZWINT TXNDC5 ASAP2 STMN1 C7orf33 TPTE PBX1 KLHL8 GAS1 VGLL3 GOT2 XPO6 PTMS CPE CORO2A EYA4 MEP1B KANK1 PLXNB2 CENPW RXRA ANK2 TSN RESP18 GALNT14 KICS2 CABP7 BAG6 PITRM1 STMND1 EIF1B SLC71A1 KHDRBS1 STX7 ADAM12 CD36 AUH PCDH11X SLC25A3 CLEC3A MRPL1 NAV3 CCL26 IL1RAPL2 VSX2 LAMC2 EPHA10 NOS2 LMOD3 SARDH TSSK6 HSPG2 CFAP251 RBPMS L1TD1 DTNA HELLS PCLO GLUL KIAA1217 ADGRL4 CAPN2 NCR1 RPLP1 KRABD4 E2F7 CDIPT TRAK1 AXIN1 PLXNA1 FGFR4 CELSR1 BARD1 REP15 GLI2 SESTD1 TPGS2 SGTB DCUN1D5 REG3G NAP1L3 SENP7 TMEM165 RC3H1 NMRK2 LALBA SGK1 SLC25A52 GREM2 DNASE1L1 SOX9 POFUT2 RASA2 MTRR KNDC1 BACH2 CRHR2 TTR RBFOX1 SP100 SIRAL2 MAP1LC3A PLPP4 SYT7 C16orf82 DENND2C
